Source: Rummagene, which extracts columns of genes from supplementary tables. Genes are given as human symbols even where the study used another organism, and not in the table's order.

Genes (62): ADAMTSL2, ADSS1, ATP8B1, BDNF, BNIPL, BSN, BSPRY, C1QB, CAMKV, CD1B, CDH22, CHGB, CHRM3, CILP, CLIP3, CMKLR1, CTXN1, CX3CR1, DLX2, DNLZ, EFNA2, EFNB3, EMILIN3, FCGBP, FCGR3A, GABRA4, GALR1, GDF7, GPT, HEY2, ITGA11, JUP, KCNIP1, KLF4, KLHL14, LGI2, LHX9, LOXL4, LRIG3, LRRIQ3, MANSC1, MMRN2, MPEG1, MTUS2, MYORG, NALF2, NEUROG3, OXTR, PCDHGA12, PDK4, PLCH2, PLEKHG1, RAX, RHBDL1, RIN2, ROBO2, S100A2, SHROOM2, SYN1, TLR4, TSPAN2, ZNF385B
Column: mmc3.xlsx-CELL_vs_H37Rv_DESeq_Down-id; mmc3.xlsx-CELL_vs_H37Rv_DESeq_Down-Name
Caption: (GEO: GSE184660). We summarized the differential genes information into an excel table named as **Table S2**  Table S2. The differential genes information in CELL vs H37Rv, CELL vs H37RvΔ1759c, and H37Rv vs H37RvΔ1759c, related to STAR Methods: RNA-seq library preparation

Genes (288): ABCA10, ABCA6, ACKR3, ACOD1, ACTN2, ADORA2A, AIM2, AIRE, ALPK2, AMDHD1, ANGPTL2, ANKRD1, ANKRD30B, AQP9, ARHGAP11B, ARHGAP24, BATF2, BCL11A, BIRC3, BMP6, C11orf96, C1QTNF1, C8orf89, CCL1, CCL20, CCL3, CCL3L3, CCL4, CCL4L2, CCM2L, CCR7, CD274, CD48, CD69, CD80, CD83, CDH16, CHI3L2, CLDN14, CLEC2D, CLEC4E, CMPK2, COL8A2, COLEC10, CPED1, CRLF2, CRTAM, CSF2, CSF3, CXCL1, CXCL10, CXCL11, CXCL13, CXCL2, CXCL3, CXCL8, CXCL9, CYP11A1, CYP7A1, DDX60, DIO2, DLL4, DMKN, DNAAF1, DRAM1, EBI3, EDN1, ELOVL7, ENTHD1, EPGN, EPSTI1, EREG, ETV7, EVA1A, FAIM, FAT2, FBXO39, FGF13, FGF18, FGF2, FMC1, FNIP2, FPR1, FRMD7, FSD2, G0S2, GABBR1, GBP1, GBP2, GBP4, GBP5, GCH1, GCNT4, GJB2, GPR85, GRM8, HCAR2, HCAR3, HCK, HEPHL1, HERC5, HERC6, HESX1, HFM1, HIVEP2, HMOX1, HPGD, HSD11B1, HSPA6, IDO1, IER3, IFI44, IFI44L, IFIH1, IFIT1, IFIT2, IFIT3, IFIT5, IFITM1, IFNB1, IGFN1, IL10, IL15, IL18R1, IL1A, IL23A, IL24, IL36G, IL6, INHBE, IRAK2, IRF7, IRGM, ISG15, ISG20, KANK4, KITLG, KLHL38, KYNU, LAMP3, LGALS9B, LMAN1L, LOC102724428, LPAR4, LRFN5, LRRC63, LRRN1, LRTM2, MAPK10, MARCKS, MAS1, MB21D2, MCOLN2, MCTP2, MET, MGAT4C, MID1, MMP27, MREG, MROH2A, MRPS24, MS4A14, MS4A7, MT1E, MT1G, MT1X, MT2A, MTMR7, MX1, MX2, NBPF19, NCOA7, NEU4, NEURL3, NEXN, NFKBIZ, NOS1AP, NOTCH2NLC, NOXO1, NR1H3, NR4A1, NR4A2, NR4A3, NTRK1, OAS1, OAS2, OASL, OGFRL1, OIT3, OLR1, OR5B12, OR6A2, OSM, P2RX7, PARP14, PARP9, PCDH17, PDE4B, PDGFRL, PI3, PLA2G7, PLAT, PLIN4, PLSCR1, PLSCR2, PNPLA1, PPP1R16B, PPP1R3A, PPP4R4, PRDM13, PTGES, PTGS2, PTH2, RAVER2, REL, RIGI, RIPOR2, RND3, RNF144B, ROS1, RSAD2, RSPO3, RTP4, SAMD9, SAMD9L, SAMSN1, SAT1, SCN1B, SCUBE2, SDS, SEMA6B, SERPINA9, SERPINB4, SERPINB7, SERPINE2, SGPP2, SHISA3, SHROOM3, SLAMF7, SLC16A10, SLC22A10, SLC25A27, SLC43A2, SLC51B, SLC7A11, SLC7A2, SNN, SOCS2, SOCS3, SPATA31H1, SPRY1, SRC, ST18, STAT4, SULT1C2, SYT4, TAMALIN, TBC1D2, TCIM, TDRD9, TLR3, TMEM140, TNF, TNFAIP2, TNFAIP3, TNFAIP6, TNFRSF18, TNFRSF8, TNFSF10, TNFSF13B, TNIP3, TOGARAM2, TPTE2, TRAF1, TRIM22, TRIM69, TSLP, TTYH2, USP18, VEPH1, XAF1, ZBTB10, ZC3H11A, ZC3H12A, ZC3H12C, ZNF300, ZNF365, ZP3
Column: mmc3.xlsx-CELL_vs_H37Rv_DESeq_Up-id

Genes (288): ABCA10, ABCA6, ACKR3, ACOD1, ACTN2, ADORA2A, AIM2, AIRE, ALPK2, AMDHD1, ANGPTL2, ANKRD1, ANKRD30B, AQP9, ARHGAP11B, ARHGAP24, BATF2, BCL11A, BIRC3, BMP6, C11orf96, C1QTNF1, C8orf89, CCL1, CCL20, CCL3, CCL3L1, CCL4, CCL4L2, CCM2L, CCR7, CD274, CD48, CD69, CD80, CD83, CDH16, CHI3L2, CLDN14, CLEC2D, CLEC4E, CMPK2, COL8A2, COLEC10, CPED1, CRLF2, CRTAM, CSF2, CSF3, CXCL1, CXCL10, CXCL11, CXCL13, CXCL2, CXCL3, CXCL8, CXCL9, CYP11A1, CYP7A1, DDX60, DIO2, DLL4, DMKN, DNAAF1, DRAM1, EBI3, EDN1, ELOVL7, ENTHD1, EPGN, EPSTI1, EREG, ETV7, EVA1A, FAIM, FAT2, FBXO39, FGF13, FGF18, FGF2, FMC1, FNIP2, FPR1, FRMD7, FSD2, G0S2, GABBR1, GBP1, GBP2, GBP4, GBP5, GCH1, GCNT4, GJB2, GPR85, GRM8, HCAR2, HCAR3, HCK, HEPHL1, HERC5, HERC6, HESX1, HFM1, HIVEP2, HMOX1, HPGD, HSD11B1, HSPA6, IDO1, IER3, IFI44, IFI44L, IFIH1, IFIT1, IFIT2, IFIT3, IFIT5, IFITM1, IFNB1, IGFN1, IL10, IL15, IL18R1, IL1A, IL23A, IL24, IL36G, IL6, INHBE, IRAK2, IRF7, IRGM, ISG15, ISG20, KANK4, KITLG, KLHL38, KYNU, LAMP3, LGALS9B, LMAN1L, LPAR4, LRFN5, LRRC63, LRRN1, LRTM2, MAPK10, MARCKS, MAS1, MB21D2, MCOLN2, MCTP2, MET, MGAT4C, MID1, MMP27, MREG, MROH2A, MRPS24, MS4A14, MS4A7, MT1E, MT1G, MT1X, MT2A, MTMR7, MX1, MX2, NBPF19, NCOA7, NEU4, NEURL3, NEXN, NFKBIZ, NOS1AP, NOTCH2NLC, NOXO1, NR1H3, NR4A1, NR4A2, NR4A3, NTRK1, OAS1, OAS2, OASL, OGFRL1, OIT3, OLR1, OR5B12, OR6A2, OSM, P2RX7, PARP14, PARP9, PCDH17, PDE4B, PDGFRL, PI3, PLA2G7, PLAT, PLIN4, PLSCR1, PLSCR2, PNPLA1, PPP1R16B, PPP1R3A, PPP4R4, PRDM13, PTGES, PTGS2, PTH2, RAVER2, REL, RIGI, RIPOR2, RND3, RNF144B, ROS1, RSAD2, RSPO3, RTP4, SAMD9, SAMD9L, SAMSN1, SAT1, SCN1B, SCUBE2, SDS, SEMA6B, SERPINA9, SERPINB4, SERPINB7, SERPINE2, SGPP2, SHISA3, SHROOM3, SLAMF7, SLC16A10, SLC22A10, SLC25A27, SLC43A2, SLC51B, SLC7A11, SLC7A2, SNN, SOCS2, SOCS3, SOD2, SPATA31H1, SPRY1, SRC, ST18, STAT4, SULT1C2, SYT4, TAMALIN, TBC1D2, TCIM, TDRD9, TLR3, TMEM140, TNF, TNFAIP2, TNFAIP3, TNFAIP6, TNFRSF18, TNFRSF8, TNFSF10, TNFSF13B, TNIP3, TOGARAM2, TPTE2, TRAF1, TRIM22, TRIM69, TSLP, TTYH2, USP18, VEPH1, XAF1, ZBTB10, ZC3H11A, ZC3H12A, ZC3H12C, ZNF300, ZNF365, ZP3
Column: mmc3.xlsx-CELL_vs_H37Rv_DESeq_Up-Name

Genes (18): CALHM3, CALML6, CHST1, COCH, DKK1, DLX2, EVPL, GCSH, LDB3, LRRC66, MPEG1, PLEKHG1, PRR15, SYNPO2L, TPPP, TPPP3, TUBB8, XKR7
Column: mmc3.xlsx-CELL_vs_1759c_DESeq_Down-id; mmc3.xlsx-CELL_vs_1759c_DESeq_Down-Name

Genes (79): ABCA6, ACOD1, AKAP19, AKR1C2, ARHGAP11B, ASTL, CD48, CD80, CHST4, CLEC4E, CLTRN, CMPK2, COLEC10, CSF2, CSF3, CXCL1, CXCL10, CXCL11, CXCL2, CXCL9, CYP11A1, CYP2J2, CYP7A1, DAAM2, DLL4, EFHB, ETV7, EVA1A, FAM110D, FGF18, FOXD4L1, FRMD7, GBP5, GJD3, GRIN3A, HCAR3, HERC3, HERC5, HSD11B1, HSPA12B, IFI44, IFI44L, IFIT1, IFIT2, IFIT3, IFIT5, IL23A, LAMP3, MT1X, MT2A, MX1, NR4A1, OAS2, OASL, OIT3, OR5B12, OR5B2, OR5B21, PCDH18, PDE4B, PI3, PLA2G7, PLAT, PLSCR2, PLVAP, PTGS2, RIGI, ROS1, RSAD2, SAMD9L, SERPINB4, SLC2A14, SLC51B, SOCS2, STK31, TNFAIP6, TNFSF10, TNIP3, TRIM22
Column: mmc3.xlsx-CELL_vs_1759c_DESeq_Up-id; mmc3.xlsx-CELL_vs_1759c_DESeq_Up-Name

Genes (115): ADAM11, ADORA2A, ANKRD1, ARHGAP24, AXDND1, BAAT, BCL11A, BIRC3, C11orf96, CAMK1G, CCL26, CCM2L, CCN2, CCR7, CD68, CD80, CHI3L2, CLEC4E, CRIP3, CRLF2, CSF2, CSF3, CXCL1, CXCL11, CXCL13, CXCL2, CYP3A5, DCLK1, EDA, EDN1, EREG, FBXO39, FBXW10, GARIN1B, GOLGA8K, GPR85, GPRC5A, GPRC5B, HCAR2, HCAR3, HIVEP2, HSPA6, IDO1, IFI30, IFIT1, IFIT2, IFIT3, IFNB1, IL10, IL23A, IL36G, IL6, IRF4, IRGM, KANK4, KCTD4, LAMP3, LMAN1L, LRRC63, LRRC66, LRTM2, MAS1, MB21D2, MROH2A, NDUFA7, NECTIN4, NEU4, NEURL3, NEXN, NFKBIZ, NOXO1, NR4A1, NR4A2, NR4A3, ODAD3, P2RX7, PDE4B, PDGFRL, PHYHIP, PLAT, PLIN4, PTGES, PTGS2, RAB20, RBM24, REL, RIBC1, RIPOR2, RSAD2, SDR42E2, SDS, SERPINB4, SHISA3, SIX3, SLC16A10, SLC22A10, SLC28A1, STAT4, TAMALIN, TAS1R3, TCIM, TDRD9, TENT5B, TMEM140, TNFAIP6, TNFRSF18, TNFSF10, TNIP3, TOGARAM2, TPTE2, TTYH2, VIPR2, XKR7, ZNF541, ZP3
Column: mmc3.xlsx-H37Rv_vs_1759c_DESeq_Down-id

Genes (116): ADAM11, ADORA2A, ANKRD1, ARHGAP24, AXDND1, BAAT, BCL11A, BIRC3, C11orf96, CAMK1G, CCL26, CCM2L, CCN2, CCR7, CD68, CD80, CHI3L2, CLEC4E, CRIP3, CRLF2, CSF2, CSF3, CXCL1, CXCL11, CXCL13, CXCL2, CYP3A5, DCLK1, EDA, EDN1, EREG, FBXO39, FBXW10, GARIN1B, GOLGA8K, GPR85, GPRC5A, GPRC5B, HCAR2, HCAR3, HIVEP2, HSPA6, IDO1, IFI30, IFIT1, IFIT2, IFIT3, IFNB1, IL10, IL23A, IL36G, IL6, IRF4, IRGM, KANK4, KCTD4, LAMP3, LMAN1L, LRRC63, LRRC66, LRTM2, MAS1, MB21D2, MROH2A, NDUFA7, NECTIN4, NEU4, NEURL3, NEXN, NFKBIZ, NOXO1, NR4A1, NR4A2, NR4A3, ODAD3, P2RX7, PDE4B, PDGFRL, PHYHIP, PLAT, PLIN4, PTGES, PTGS2, RAB20, RBM24, REL, RIBC1, RIPOR2, RSAD2, SDR42E2, SDS, SERPINB4, SHISA3, SIX3, SLC16A10, SLC22A10, SLC28A1, SOD2, STAT4, TAMALIN, TAS1R3, TCIM, TDRD9, TENT5B, TMEM140, TNFAIP6, TNFRSF18, TNFSF10, TNIP3, TOGARAM2, TPTE2, TTYH2, VIPR2, XKR7, ZNF541, ZP3
Column: mmc3.xlsx-H37Rv_vs_1759c_DESeq_Down-Name

Genes (21): CAMKV, CATSPERG, CHST13, CHST4, CLIP3, CTXN1, F2RL1, FAM86B1, FCGR3A, GUCY2F, LOXL4, LRIG3, LRRC73, PAK5, PDK4, PDXP, SLC2A14, SRPK3, TMPRSS9, TPBGL, ZNF385B
Column: mmc3.xlsx-H37Rv_vs_1759c_DESeq_Up-id; mmc3.xlsx-H37Rv_vs_1759c_DESeq_Up-Name

Paper: PMC9108763
